Gene lists read by software from the paper's tables and supplementary files (Rummagene). Names were converted to human gene symbols, whatever the organism studied; row order is not kept.

Genes (6): RAMP2, RAMP1, NPPA, CALCRL, NPPB, RAMP3
Column: jgc-09-01-017.nxml--Rat_Target
Caption: All seven pairs of PCR primers were synthesized by Augct Technologies Corp. (Beijing, China) (**Table 1**)  Oligonucleotides used for the amplificationCRLRAntisenseRAMP1RAMP2RAMP3β-actinANPBNP

Paper: PMC3390097
